Paper: PMC9437570
Source: Rummagene, which extracts columns of genes from supplementary tables. Genes are given as human symbols even where the study used another organism, and not in the table's order.

Column: cd-21-1671_supp2.xlsx-Supp_Table_1-Supplementary_Table_1_HiTSelect_ranking_of_each_gene_5_shRNAs_per_gene_in_shRNA_library_for_for_negative_selection_depletion_in_each_cell_line; cd-21-1671_supp2.xlsx-Supp_Table_1-Unnamed_7; cd-21-1671_supp2.xlsx-Supp_Table_1-Unnamed_13; cd-21-1671_supp2.xlsx-Supp_Table_1-Unnamed_19; cd-21-1671_supp2.xlsx-Supp_Table_1-Unnamed_25
Caption: Click here for additional data file
Genes (570): ACTB ACTL6A ACTL6B ACTR5 ADA ADA2 ADAR ADPRH ADPRS AFF1 AFF4 AICDA AIRE AKAP1 ALKBH2 ALKBH3 APOBEC2 APOBEC3B APOBEC3C APOBEC3D APOBEC3F APOBEC3G APOBEC3H APOBEC4 ARID1A ARID4A ARID4B ARIH2 ART1 ASAP1 ASH1L ASH2L ASXL1 ASXL2 ASXL3 ATAD2 ATAD2B ATAT1 ATM ATR ATRX ATXN3 AURKA AURKB BAZ1A BAZ1B BAZ2A BAZ2B BCL2 BCOR BMI1 BOP1 BPTF BRAF BRCA1 BRD1 BRD2 BRD3 BRD4 BRD7 BRD8 BRD9 BRDT BRPF1 BRPF3 BRWD1 BRWD3 BUB3 C14orf93 CAMK4 CARM1 CBX1 CBX2 CBX3 CBX4 CBX5 CBX6 CBX7 CBX8 CDA CDC34 CDCA7L CDK2AP1 CDK9 CDY1 CDY1B CDY2A CDY2B CDYL CDYL2 CECR2 CHAF1A CHAF1B CHD1 CHD1L CHD2 CHD3 CHD4 CHD5 CHD6 CHD7 CHD8 CHD9 CLOCK COP1 CREBBP CSNK2A1 CSNK2B CSTL1 CTSL CUX1 CXXC1 DAXX DCTD DIDO1 DMAP1 DNMT1 DNMT3A DNMT3B DNMT3L DOT1L DPF1 DPF2 DPF3 DPY30 DZIP3 EDF1 EED EHMT1 EHMT2 EID1 ELP1 ELP2 ELP3 ELP4 EMG1 EP300 EP400 EPC1 EPC2 ERCC5 ERG EZH1 EZH2 FBXL19 FBXO17 FBXO44 FBXW9 FIZ1 FKBP1A FKBP2 FKBP5 FLYWCH1 FMR1 FOXA1 FTSJ3 FUBP3 FUS FXR2 G2E3 GADD45A GADD45B GATAD2A GATAD2B GLYR1 GPS2 GTF2B GTF2F1 GTF2H1 GTF3C4 GTF3C5 H2AZ1 HASPIN HAT1 HCFC1 HDAC1 HDAC10 HDAC11 HDAC2 HDAC3 HDAC4 HDAC5 HDAC6 HDAC7 HDAC8 HDAC9 HDGF HDGFL1 HDGFL2 HDGFL3 HELLS HIF1AN HIRA HLTF HNRNPA0 HNRNPA1 HNRNPA2B1 HOMEZ HOXC10 HR HSPBAP1 ING1 ING2 ING3 ING4 ING5 INO80 INTS12 IWS1 JADE1 JADE2 JADE3 JAK2 JARID2 JMJD1C JMJD4 JMJD6 JMJD7-PLA2G4B JMJD8 JUNB KANSL1 KAT2A KAT2B KAT5 KAT6A KAT6B KAT7 KAT8 KDM1A KDM1B KDM2A KDM2B KDM3A KDM3B KDM4A KDM4B KDM4C KDM4D KDM4E KDM5A KDM5B KDM5C KDM5D KDM6A KDM6B KDM7A KDM8 KMT2A KMT2C KMT2E KMT5A KMT5B KMT5C KRAS L3MBTL1 L3MBTL2 L3MBTL3 L3MBTL4 LBR LCOR LNX1 LRWD1 MBD1 MBD2 MBD3 MBD4 MBD5 MBTD1 MCL1 MECOM MECP2 MEN1 METTL8 MGMT MLLT10 MLLT6 MORF4L1 MORF4L2 MPHOSPH8 MRGBP MSH6 MSL3 MTA1 MTA2 MTA3 MTERF1 MTF2 MTR MYC NAA10 NAA15 NAP1L1 NAP1L2 NAP1L3 NCOA1 NCOA3 NCOR1 NCOR2 NEDD4L NOC2L NONO NR0B2 NR2C1 NSD1 NSD2 NSD3 ORC1 PADI1 PADI2 PADI3 PADI4 PADI6 PAF1 PAG1 PAGR1 PARG PARP1 PARP10 PARP11 PARP12 PARP14 PARP15 PARP16 PARP2 PARP3 PARP4 PARP6 PARP8 PARP9 PAX5 PAX6 PAX9 PAXIP1 PBRM1 PBX1 PCGF1 PCGF2 PCGF5 PCGF6 PCMT1 PCNA PHC1 PHC2 PHC3 PHF1 PHF10 PHF11 PHF12 PHF13 PHF14 PHF19 PHF2 PHF20 PHF20L1 PHF21A PHF21B PHF23 PHF3 PHF5A PHF6 PHF7 PHF8 PHIP PHRF1 PKNOX1 POGZ POLR2B PPARGC1A PPIB PRDM1 PRDM10 PRDM11 PRDM12 PRDM13 PRDM14 PRDM15 PRDM16 PRDM2 PRDM4 PRDM5 PRDM6 PRDM7 PRDM8 PRDM9 PRKAA1 PRKAA2 PRKCD PRMT1 PRMT2 PRMT3 PRMT5 PRMT6 PRMT7 PRMT8 PRTFDC1 PSD3 PSIP1 PWWP2B PYGO1 PYGO2 RAF1 RAG2 RAI1 RBBP4 RBBP5 RBBP7 RC3H1 RFX5 RFXANK RFXAP RING1 RIOX1 RIOX2 RNF17 RNF2 RNF20 RNF217 RNF40 RPA1 RPA3 RPH3A RPS19BP1 RPS6KA3 RPS6KA4 RPS6KA5 RSF1 RUNX1 SAP30 SAP30L SATB1 SCMH1 SCML2 SCML4 SETD1A SETD1B SETD2 SETD3 SETD4 SETD5 SETD6 SETD7 SETDB1 SETDB2 SETMAR SFMBT1 SFMBT2 SGF29 SHPRH SIAH2 SIK1 SIN3A SIN3B SIRT1 SIRT2 SIRT3 SIRT4 SIRT5 SIRT6 SIRT7 SKIC8 SMARCA1 SMARCA2 SMARCA4 SMARCA5 SMARCC1 SMARCC2 SMARCD1 SMARCD3 SMARCE1 SMN1 SMNDC1 SMYD1 SMYD2 SMYD3 SMYD4 SMYD5 SND1 SP100 SP110 SP140 SP140L SRCAP SSRP1 STK31 SUB1 SUDS3 SUPT16H SUV39H1 SUV39H2 SUZ12 TAF1 TAF1L TAF3 TAF9B TCEA1 TCF19 TCF20 TDG TDRD1 TDRD10 TDRD12 TDRD3 TDRD5 TDRD6 TDRD7 TDRD9 TDRKH TET1 TET2 TET3 TIPARP TLK1 TOX4 TP53 TP53BP1 TRDMT1 TRIM13 TRIM24 TRIM28 TRIM33 TRIM37 TRIM5 TRIM66 UBA1 UBA7 UBE2A UBE2B UBE2C UBE2E1 UBE2E3 UBE2I UBE2M UBE2N UBE2Q2 UBE3A UBE4A UBR7 UHRF1 UHRF2 USF2 USP13 USP22 USP27X USP34 USP35 USP51 UTY VRK2 WDR5 WDR77 WDR82 WNT5A YWHAQ ZBED5 ZBTB12 ZBTB21 ZBTB33 ZBTB40 ZBTB9 ZCWPW1 ZCWPW2 ZGPAT ZHX1 ZHX2 ZHX3 ZMYND11 ZMYND8 ZNF740 ZNF787 ZSCAN21
